Paper: PMC12290344
Source: Rummagene, which extracts columns of genes from supplementary tables. Genes are given as human symbols even where the study used another organism, and not in the table's order.

Column: sj-docx-1-bbi-10.1177_11779322251355315.docx-0-Common_name
Genes (98): CSK MAPK13 MAP3K9 CAMK2D LCK PRKACB FLT3 YES1 GSK3A CILK1 MAP3K12 PRKCA MAP3K6 MAPKAPK2 PRKAA2 CASK FGFR3 MAP2K2 ROCK2 MAPK10 MAP3K10 PRKD3 MAP2K3 TAOK2 DYRK1A PHKG2 NTRK1 JAK2 IGF1R CDK13 DAPK3 PRKCB PDGFRB MYLK LRRK2 MAP3K15 STK38 PRP4K PRKCD DSTYK GRK7 MAPK8 CDK2 HUNK PRKCH MYLK2 CAMK1 AKT2 RPS6KA1 STK39 MAP2K6 ZAP70 CSF1R PRKCI AURKB CAMK4 JAK1 PIM1 OXSR1 FLT1 PAK3 CDKL5 PRPF4 INSR FLT4 CDKL3 RPS6KA3 HIPK4 CNR2 MAP2K4 MAK EGFR PRKCZ ABL1 PIK3C2G PRKCG BLK PDPK1 FYN CHEK2 DAPK1 RET JAK3 MAP3K13 EPHA2 MAP3K11 CNR1 ERN1 MST1R GSK3B PTK2 MAST1 PRKG2 ITK PYGL SYK SBK1 PDGFRA
